Paper: PMC13037890
Source: Rummagene, which extracts columns of genes from supplementary tables. Genes are given as human symbols even where the study used another organism, and not in the table's order.

Column: pnas.2514928123.sd01.xlsx-Candidate_genes-Candidate_genes
Genes (44): ALDH3A1, BMAL1, CAMKMT, CD34, CDPF1, CLEC11A, CNN1, CRY2, DBP, GLI2, HLF, KRT15, LAYN, LRAT, MAP3K14, MICOS10, NDUFAF4, NME7, NR1D1, NR1D2, NR1H3, PDK1, PDSS1, PER1, PER2, PER3, PIBF1, PLEKHF1, POLR2I, POLR3GL, RAI14, RORC, SAP30, SERPINE2, SLC22A15, SLC6A6, SPRR2A, SPRR2B, SPRY2, TEF, TGM5, VWF, ZNF669, ZNF749

Column: pnas.2514928123.sd01.xlsx-Candidate_genes-Unnamed_1
Genes (33): ALDH3A1, B3GNT2, BMAL1, CDPF1, CNN1, CRY1, CRY2, CZIB, DBP, FBLN7, GLI2, MICOS10, NME7, NPAS2, NR1D1, NR1D2, P4HA1, PDK1, PER1, PER2, PER3, PLEKHF1, POLR2I, POLR3GL, RBM18, STXBP4, TEF, TLR5, VWF, ZBTB42, ZNF510, ZNF669, ZSCAN31

Column: pnas.2514928123.sd01.xlsx-Candidate_genes-Unnamed_2
Genes (27): ALDH3A1, ARSJ, BMAL1, CDC25B, CDCA3, CDPF1, CIART, CRY1, CRY2, DBP, HERC3, KLRG2, KRT15, LRRC37A3, NPAS2, NR1D1, NR1D2, PDK1, PER1, PER2, PER3, PLEKHF1, RORC, TEF, TNS1, TRIM35, ZNF296

Column: pnas.2514928123.sd01.xlsx-Candidate_genes-Unnamed_3
Genes (10): CIART, FAM25G, NR1D1, NR1D2, PER1, PER2, PER3, SCGB2A2, TEF, U2AF1

Column: pnas.2514928123.sd01.xlsx-Candidate_genes-Unnamed_4
Genes (83): ALDH3A1, ARSJ, B3GNT2, BMAL1, BORCS6, CAMKMT, CD34, CDC25B, CDCA3, CDPF1, CIART, CLEC11A, CLTC, CNN1, CRY1, CRY2, CZIB, DBP, FBLN7, GAPDH, GLI2, GNB1L, GOT1, HERC3, HLF, HPRT1, KICS2, KLRG2, KRT15, LAYN, LRAT, LRRC37A3, MAP3K14, MICOS10, MOSPD2, NDUFAF4, NME7, NPAS2, NR1D1, NR1D2, NR1H3, P4HA1, PDE6B, PDK1, PDSS1, PER1, PER2, PER3, PGK1, PIBF1, PIF1, PLEKHF1, POLR2I, POLR3GL, PPIA, PSMB2, RAI14, RBM18, RORC, RRAD, SAP30, SCGB2A2, SERPINE2, SLC22A15, SLC6A6, SPRR2A, SPRR2B, SPRY2, STXBP4, TDRKH, TEF, TGM5, TLR5, TNS1, TRIM35, U2AF1, VWF, ZBTB42, ZNF296, ZNF510, ZNF669, ZNF749, ZSCAN31

Column: pnas.2514928123.sd02.xlsx-Training_data-Normalized_log2_mRNA_expression_absolute_quantification_using_NanoString
Genes (78): ALDH3A1, ARSJ, B3GNT2, BMAL1, BORCS6, CAMKMT, CD34, CDC25B, CDCA3, CDPF1, CIART, CLEC11A, CNN1, CRY1, CRY2, CZIB, DBP, FBLN7, GLI2, GNB1L, GOT1, HERC3, HLF, KICS2, KLRG2, KRT15, LAYN, LRAT, LRRC37A3, MAP3K14, MICOS10, MOSPD2, NDUFAF4, NME7, NPAS2, NR1D1, NR1D2, NR1H3, P4HA1, PDE6B, PDK1, PDSS1, PER1, PER2, PER3, PGF, PIBF1, PIF1, PLEKHF1, POLR2I, POLR3GL, RAI14, RBM18, RORC, RRAD, SAP30, SCGB2A2, SERPINE2, SLC22A15, SLC6A6, SPRR2A, SPRR2B, SPRY2, STXBP4, TDRKH, TEF, TGM5, TLR5, TNS1, TRIM35, U2AF1, VWF, ZBTB42, ZNF296, ZNF510, ZNF669, ZNF749, ZSCAN31

Column: pnas.2514928123.sd03.xlsx-selected_features-final_selected
Genes (21): BMAL1, CIART, CLTC, CRY1, CRY2, DBP, GLI2, KRT15, MOSPD2, NR1D1, NR1D2, PDK1, PER1, PER2, PER3, TEF, TGM5, TLR5, TRIM35, ZNF296, ZNF749

Column: pnas.2514928123.sd03.xlsx-ZZ_Models-Unnamed_3; pnas.2514928123.sd03.xlsx-ZZ_Models-Unnamed_8
Genes (20): BMAL1, CDC25B, CIART, CRY1, CRY2, DBP, GLI2, HLF, KRT15, NPAS2, NR1D1, NR1D2, PDK1, PER1, PER2, PER3, TEF, TGM5, TNS1, TRIM35

Column: pnas.2514928123.sd03.xlsx-LASSO_Models-λ_1se_0_036
Genes (24): BMAL1, BORCS6, CDC25B, CIART, CLEC11A, CNN1, CRY1, CRY2, HERC3, KLRG2, LAYN, MAP3K14, NPAS2, NR1D1, NR1D2, P4HA1, PER1, PER3, SCGB2A2, TGM5, TLR5, TRIM35, VWF, ZNF749

Column: pnas.2514928123.sd03.xlsx-LASSO_Models-λ_2_1se_0_071
Genes (17): BMAL1, BORCS6, CIART, CNN1, CRY1, CRY2, HERC3, MAP3K14, NPAS2, NR1D1, NR1D2, PER1, PER3, SCGB2A2, TGM5, TLR5, TRIM35

Column: pnas.2514928123.sd03.xlsx-LASSO_Models-λ_0_1
Genes (7): BMAL1, CRY1, CRY2, MAP3K14, NR1D1, PER1, TGM5

Column: pnas.2514928123.sd03.xlsx-PLS-Unnamed_3; pnas.2514928123.sd03.xlsx-PLS-Unnamed_8; pnas.2514928123.sd03.xlsx-PLS-Unnamed_14; pnas.2514928123.sd03.xlsx-PLS-Unnamed_21
Genes (68): ALDH3A1, ARSJ, B3GNT2, BMAL1, BORCS6, CAMKMT, CDC25B, CDCA3, CDPF1, CIART, CLEC11A, CNN1, CRY1, CRY2, CZIB, DBP, FBLN7, GLI2, GNB1L, GOT1, HERC3, HLF, KICS2, KLRG2, KRT15, LAYN, LRAT, LRRC37A3, MAP3K14, MOSPD2, NDUFAF4, NME7, NPAS2, NR1D1, NR1D2, NR1H3, P4HA1, PDE6B, PDK1, PDSS1, PER1, PER2, PER3, PGF, RRAD, SAP30, SCGB2A2, SERPINE2, SLC22A15, SLC6A6, SPRR2A, SPRR2B, SPRY2, STXBP4, TDRKH, TEF, TGM5, TLR5, TNS1, TRIM35, U2AF1, VWF, ZBTB42, ZNF296, ZNF510, ZNF669, ZNF749, ZSCAN31
